Source: Rummagene, which extracts columns of genes from supplementary tables. Genes are given as human symbols even where the study used another organism, and not in the table's order.

Genes (8): CASP10, BCL2, CASP3, BID, CASP6, CASP7, BAX, CASP8
Column: jbr-27-03-231.pdf-13-Unnamed_0

Genes (12): CASP3, CASP6, BCL2, BID, BAX, CASP7, CASP8, FAS, MCL1, CASP10, CASP9, FASLG
Column: jbr-27-03-231.nxml--Gene
Caption: The results of single nucleotide polymorphisms (SNPs) selection, genotyping and analyses with non-small cell lung cancer (NSCLC) survivalAdditiveBAXBCL2BIDCASP10CASP3CASP6CASP7CASP8CASP9FASFASLGMCL1

Paper: PMC3664730
